Source: Rummagene, which extracts columns of genes from supplementary tables. Genes are given as human symbols even where the study used another organism, and not in the table's order.

Genes (8): AIM2, CASP1, IL18, NLRP3, PYCARD, TLR3, TLR4, TLR9
Column: 11154_2023_Article_9838.nxml--Component
Caption: of inflammasome components and their potential role as regulators in PCa (listed in Table **1**)  Inflammasomes components dysregulations evidences in prostate cancerTLR3TLR4TLR9AIM2NLRP3PYCARDCASP1IL-1βIL-18

Paper: PMC10697898
